Paper: PMC6825275
Gene lists read by software from the paper's tables and supplementary files (Rummagene). Names were converted to human gene symbols, whatever the organism studied; row order is not kept.

Column: pnas.1821745116.sd04.xlsx-UP_vs_other_classes-UP_versus_other_classes_in_the_300-gene_classifier_from_George_et_al_Nat_Comm_2018_PMID_29535388
Genes (57): A1CF ABCB1 ACTL9 AKR1C4 AKR7A3 AMBP ANGPTL3 ANKS4B ANXA13 APOC3 AQP7 BCS1L CALCA CDH16 CDH7 COX7B2 CTAG1B CTAG2 ESRRA F2 FAM178B FGA FGB FGL1 GABRA1 GC GUCA2A GUCA2B GUCY2C HGD HNF1A HNF4A IGFBP1 IHH KCNE4 KIF12 KISS1 MUC13 NDUFB9 NEFM NOP16 PROC PTF1A PTGES2 RFX6 SERPINF2 SFXN4 SLC33A2 SLC39A5 SPINK1 ST6GALNAC4 STARD10 TM4SF4 TM4SF5 TMED6 TRPM6 TTR

Column: pnas.1821745116.sd04.xlsx-UP_vs_other_classes-Unnamed_1
Genes (36): AHNAK AJUBA ANXA1 ANXA4 APOL3 CCDC102A CDC42EP1 CLEC6A CNN2 CTSB DTX4 EFNA4 FPR1 GBP4 GJD3 GOLGA6L10 HOXC8 IL4I1 ITGB2 ITGB4 LYPLAL1 METTL18 MLKL NABP1 PDCD1LG2 PHEX PLEKHN1 RUNX2 SHROOM2 SLC2A10 SLC2A9 SNAP23 TLR4 TNFRSF10B WDR73 YBX3

Column: pnas.1821745116.sd04.xlsx-UP_vs_other_classes-Unnamed_3
Genes (58): ATCAY BEX1 CADPS CAMK2N2 CELF4 CNTLN DCX DGKB ELAVL3 EPM2A EXTL3 FIMP1 GDAP1L1 GNAO1 GPRIN1 GRM2 GRM8 HCN4 ICA1L INA KCNC1 KIAA1549L LHX2 MAGED4B MAPK8IP1 MGAT5B NPAS4 NPPA OTULINL PCSK2 PHF21B PSIP1 RTL5 RXFP3 SDK2 SEZ6L SH3GL2 SLC6A17 SLC6A20 SLC7A14 SLF1 SMAD9 SNAP25 SNCAIP SOX1 ST8SIA5 STK32A SYN1 SYP TAGLN3 TMEM121B TMEM151B TUBA1A UNC5A UNC80 XKR7 ZDHHC22 ZMAT4

Column: pnas.1821745116.sd04.xlsx-human-mouse_classifier-LCNEC-SCLC_subtypes
Genes (283): A1CF ABCB1 ABCC8 ACTL6B ACTL9 ACYP1 ADCYAP1 AGBL4 AHNAK AIF1L AJUBA AKR1C4 AKR7A3 AMBP ANG ANGPTL3 ANKS4B ANXA1 ANXA13 ANXA4 APOC3 APOL3 AQP7 ARSL ASCL1 ASPDH ATCAY ATP6V1G2 BCL3 BCS1L BEX1 BRSK2 C1QL3 CACNA1A CADPS CALCA CAMK1D CAMK2N2 CCDC102A CCDC15 CCDC177 CDC42EP1 CDH16 CDH7 CDK19 CDK5R1 CDK5R2 CDKN2C CDKN2D CEACAM20 CELF3 CELF4 CEP41 CHD5 CHGA CHRM4 CHST11 CIROZ CLEC6A CNN2 CNTLN CNTNAP2 COTL1 COX7B2 CPE CTAG1B CTAG2 CTSA CTSB CTXN2 DCX DDC DGKB DLGAP3 DLL3 DNAJC6 DPYSL3 DTX4 DUSP12 DUSP26 EFHD2 EFNA4 ELAVL3 ELAVL4 EPHB1 EPM2A ESRRA EXTL3 F2 FAH FAM178B FGA FGB FGL1 FIMP1 FPR1 FZD8 GABRA1 GAD2 GBP4 GC GDAP1 GDAP1L1 GJD3 GNAO1 GOLGA6L10 GPR6 GPRIN1 GRIK3 GRM2 GRM8 GRP GUCA2A GUCA2B GUCY2C HCN4 HGD HNF1A HNF4A HOXC8 HSF2 ICA1L IGFBP1 IHH IL4I1 INA INSM1 ISL1 ITGA9 ITGB2 ITGB4 KCNA1 KCNC1 KCNE4 KCNH5 KCNH6 KCNH7 KIAA1549L KIF12 KIF1C KISS1 KLF1 KRTAP1-3 KRTAP2-1 LAMB4 LHX2 LYPD1 LYPD5 LYPLAL1 MAGED4B MAPK8IP1 MARCHF4 MAST1 METTL18 METTL4 MGAT5B MLKL MOAP1 MPPED1 MRPL46 MUC13 MYT1L NABP1 NDUFB9 NEFM NELL1 NEXMIF NGB NMUR2 NOP16 NPAS4 NPBWR1 NPPA NR0B2 NRSN1 NSG2 ODR4 OTULINL PCDHGC4 PCSK1 PCSK2 PDCD1LG2 PDZD4 PHEX PHF21B PHYHIPL PLEKHN1 PLS1 POGLUT3 PROC PSIP1 PTF1A PTGES2 PTPRN RAB3B RAB9B RFX6 RGS17 RGS7 RHOBTB3 RIPPLY2 RNF149 RRS1 RTBDN RTL5 RUNDC3A RUNX2 RXFP3 RYR3 SCG3 SCGN SDK2 SEC11C SERPINF2 SERTM1 SEZ6 SEZ6L SFXN4 SH3GL2 SHROOM2 SLC26A2 SLC2A10 SLC2A9 SLC33A2 SLC35G2 SLC36A4 SLC39A5 SLC6A17 SLC6A20 SLC71A2 SLC7A14 SLF1 SLITRK3 SMAD9 SMPD3 SNAP23 SNAP25 SNCAIP SOX1 SPINK1 SRRM4 ST6GALNAC4 ST8SIA5 STARD10 STK32A SYN1 SYP SYT4 TAGLN3 TCERG1L TIAM1 TLCD3B TLR4 TM4SF4 TM4SF5 TMED6 TMEM121B TMEM145 TMEM151A TMEM151B TNFRSF10B TNFRSF1A TOX TRADD TRIM9 TRPM6 TTR TUBA1A UBR7 UNC5A UNC79 UNC80 VANGL2 VEZF1 WARS1 WDR73 XKR7 YBX3 ZCCHC8 ZDHHC22 ZMAT4 ZNF74 ZNF836
